Gene lists read by software from the paper's tables and supplementary files (Rummagene). Names were converted to human gene symbols, whatever the organism studied; row order is not kept.

Genes (17): TTN, FLNC, MRTFB, PARVB, TNNT2, MYH7, MYBPC3, ACTG1, HDAC9, MYH6, ESRRG, TRABD, ANKS1A, ENG, TNNI3, DNM2, HOPX
Column: v1.xml-Table-Gene_Symbol

Paper: PMC3073230
